Paper: PMC2787263
Source: Rummagene, which extracts columns of genes from supplementary tables. Genes are given as human symbols even where the study used another organism, and not in the table's order.

Column: ar2824.nxml--Chemokine_receptors
Caption: and CCR7+ cells were decreased in SF versus patient PB (Figure 4C and Table **3**)  Chemokine-receptor expression in SF and PB CD27- switch memory B cellsCCR1CCR2CCR3CCR4CCR5CCR6CCR7CCR8CCR9CXCR1CXCR2CXCR3CXCR4CXCR5
Genes (14): CXCR4 CCR4 CCR8 CCR9 CCR3 CXCR3 CXCR5 CCR2 CCR6 CXCR1 CXCR2 CCR1 CCR7 CCR5
